Paper: PMC7403317 (part 2 of 10)
Source: Rummagene, which extracts columns of genes from supplementary tables. Genes are given as human symbols even where the study used another organism, and not in the table's order.

Column: 41598_2020_69905_MOESM5_ESM.xlsx-3_1-Unnamed_12
Caption: MIR205HG and PCAT18 in both cohorts (R > 0.3 p-value < 0.05) (Supplementary data **3.1**)  Supplementary Data 3
Genes (1567): AACS, AAMDC, AARD, ABCA5, ABCF3, ABHD10, ABHD14A, ABI2, ABITRAM, ACAA1, ACAD11, ACAD8, ACAD9, ACADM, ACBD4, ACBD6, ACIN1, ACKR2, ACOT4, ACOT8, ACP6, ACTR1B, ACTR3C, ACYP1, ADAM15, ADK, ADPGK, AFMID, AGAP5, AGBL2, AGPAT3, AGPS, AGT, AGTR1, AHCYL1, AHCYL2, AHI1, AIRIM, AK1, AK2, AK3, AKAP5, AKAP8, AKIP1, AKR1A1, AKR7L, ALG13, ALG14, ALG5, ALKBH1, ANAPC16, ANAPC4, ANAPC5, ANGEL2, ANKAR, ANKHD1, ANKRA2, ANKRD10, ANKRD12, ANKRD13C, ANKRD18A, ANKRD18B, ANKRD26, ANKRD30A, ANKRD36B, ANKRD36C, ANKRD42, ANKRD49, ANKRD9, ANKS1B, ANKZF1, ANO8, AP1G2, AP3D1, APBB2, APEH, APH1B, AQP3, ARGLU1, ARHGAP18, ARHGEF28, ARIH2, ARL1, ARL6, ARL6IP4, ARMC10, ARMCX3, ARMCX5, ARPC1A, ARPC5L, ARV1, ASAH1, ASAP3, ASB3, ASH1L, ASNSD1, ASPSCR1, ATAD3C, ATG2B, ATG3, ATG4A, ATL1, ATL3, ATOSA, ATP13A2, ATP5IF1, ATP5MF, ATP5MK, ATP5PF, ATP8B1, ATPAF1, ATR, ATRX, ATXN7L1, AUP1, AUTS2, AVIL, AZGP1, B3GAT3, BANP, BAZ2B, BBIP1, BBS12, BBS4, BBS5, BCAP29, BCAS4, BCDIN3D, BCS1L, BDH1, BET1, BLOC1S2, BLZF1, BMPR1B, BMS1, BOLA1, BRWD1, BSCL2, BTBD1, BTBD3, BTF3L4, BTRC, C10orf62, C11orf58, C12orf57, C14orf93, C15orf40, C19orf44, C1orf115, C1orf21, C1orf210, C1orf56, C1orf74, C2CD5, C2orf42, C3orf62, C5, C5orf24, C5orf63, CA13, CAAP1, CACNA1D, CADPS2, CALCOCO1, CAMKK1, CAMKMT, CAPN2, CAPN7, CAPN8, CAPN9, CARF, CASZ1, CBLC, CBR3, CC2D1A, CC2D2A, CCAR1, CCDC121, CCDC122, CCDC126, CCDC159, CCDC160, CCDC170, CCDC175, CCDC186, CCDC25, CCDC28A, CCDC30, CCDC40, CCDC57, CCDC7, CCNDBP1, CCNG1, CCNH, CCNL1, CCNL2, CCPG1, CD46, CD99L2, CDC16, CDC42BPB, CDC42BPG, CDCP1, CDK11A, CDK11B, CDK17, CDK5RAP3, CDK7, CDNF, CDON, CEACAM5, CEACAM8, CEBPZOS, CENATAC, CEP104, CEP63, CEP97, CEPT1, CFAP298, CHAD, CHCHD1, CHIC1, CHKB, CHM, CHMP2A, CHRD, CHST10, CHTOP, CHURC1, CIAO2A, CIB1, CIMAP3, CINP, CIPC, CIRBP, CIRSR, CISH, CLASP2, CLASRP, CLBA1, CLCC1, CLCN6, CLDN12, CLHC1, CLK1, CLK2, CLK3, CLK4, CLMN, CLSTN1, CLTB, CLUL1, CLYBL, CMC1, CMSS1, CNKSR1, CNOT10, CNOT8, CNPY2, COA8, COG2, COG5, COG6, COMMD1, COMMD4, COPB2, COPS2, COPS3, COPZ1, COQ10A, COQ6, COX17, COX20, COX5B, COX7A1, COX7B, COX7C, CPEB2, CPEB3, CPT1B, CPT2, CRACDL, CRBN, CREB3L4, CREBRF, CRELD1, CRIM1, CRYGS, CRYZL1, CSKMT, CSNK1G1, CSNK1G2, CTBS, CTR9, CUL2, CUL4A, CYB561D2, CYB5A, CYB5D1, CYB5D2, CYB5R5, CYP2B6, CYP2R1, CYP4V2, CYTH2, D2HGDH, DALRD3, DBNDD2, DBT, DCAF17, DCAF8, DCDC1, DCST2, DCTN2, DCTN3, DCTN4, DCTN6, DDB2, DDOST, DDX1, DDX24, DDX56, DDX59, DEGS2, DELE1, DENND11, DENND1B, DFFA, DGLUCY, DHCR24, DHDDS, DHPS, DHRS1, DHX36, DIO1, DIS3L, DIS3L2, DIXDC1, DLG4, DMTF1, DMXL2, DNAAF11, DNAH7, DNAI4, DNAJB11, DNAJC12, DNAJC16, DNAJC17, DNAJC19, DNAJC2, DNAJC24, DNAJC27, DNAJC28, DNAJC4, DNAJC8, DNAL1, DNALI1, DNASE2, DNTTIP2, DOC2A, DONSON, DPM2, DPP7, DPP8, DPY30, DR1, DRAM2, DRC9, DST, DTWD1, DUS1L, DUSP19, DUT, DYNC2H1, DYNC2LI1, EBLN2, EBNA1BP2, ECD, ECH1, ECHDC2, EDEM2, EDEM3, EDF1, EDRF1, EEF1A2, EFCAB14, EFCAB6, EFCAB7, EFHC1, EGLN3, EHF, EIF2A, EIF2B2, EIF2B3, EIF2B4, EIF2B5, EIF3G, EIF3M, EIF4A2, EIF4G3, EIF5B, ELAPOR1, ELMOD3, ELOF1, ELP1, ELP3, ELP4, EMC1, EMC4, EMC7, EML2, EML6, ENKD1, ENOSF1, ENPP4, ENPP5, ENSA, ENTPD2, ENTR1, EPHB3, EPHX2, EPS8L2, ERCC1, ERCC3, ERCC5, ERICH2, ERLEC1, ERLIN1, ERMAP, ERP44, ESM1, ESRRG, ETAA1, ETFDH, ETNK1, EXD2, EXOSC1, EXOSC8, FAAH, FAH, FAHD2A, FAM111A, FAM114A1, FAM114A2, FAM161B, FAM162A, FAM185A, FAM193B, FAM20B, FAM217B, FAM219B, FAM221A, FAM227A, FAM227B, FAM229A, FAN1, FANCF, FANCL, FANK1, FARP1, FASTKD1, FBF1, FBXL17, FBXO16, FBXO22, FBXO25, FBXO28, FBXO3, FBXO42, FBXO44, FBXO6, FBXW5, FEZ2, FHIT, FKBP2, FKTN, FMN1, FMO5, FN3K, FNDC3A, FOXA1, FOXJ3, FRA10AC1, FSAF1, FUBP1, FXR1, FYB2, FZR1, GADD45GIP1, GALE, GALK2, GALNT5, GAMT, GANC, GART, GATAD1, GATD3, GBA1, GBF1, GCC2, GCFC2, GDPGP1, GEMIN6, GET1, GFM1, GFPT1, GIN1, GIPR, GJC3, GKAP1, GLB1L, GLCE, GLE1, GLIPR1L2, GLRB, GLRX, GLT8D1, GMPR2, GNA14, GNB2, GNG12, GNG3, GNG5, GNL2, GNPAT, GNPDA2, GOLGA1, GOLGA2, GOLGA4, GOLGA5, GOLGB1, GOLPH3L, GPALPP1, GPBP1L1, GPC4, GPHRA, GPHRB, GPI, GPN2, GPR160, GPR180, GRAMD1C, GRIA2, GRTP1, GSAP, GSS, GSTO2, GSTZ1, GTF2A2, GTF2B, GTF2F1, GTF2F2, GTF2H1, GTF2IRD2B, GTF3C5, GTPBP10, GTPBP8, HACL1, HARS1, HAX1, HBP1, HCAR3, HCFC2, HDAC8, HDDC3, HDX, HEATR5B, HECTD3, HEMK1, HERC2, HIBCH, HIGD1A, HIVEP3, HLCS, HLTF, HMGN5, HNRNPH3, HNRNPUL2, HOOK1, HOOK2, HPN, HPS4, HSBP1L1, HSD17B7, HSF4, HSPA5, HSPA6, HSPB2, HTATIP2, HTRA2, HYI, HYKK, HYPK, IAH1, IBTK, ICA1, ICE2, IFNAR1, IFNGR2, IFRD1, IFT172, IFT22, IFT25, IFT43, IFT56, IFT57, IFT74, IFT80, IFT81, IFT88, IFTAP, IGBP1, IGF1R, IGIP, IK, IKBKB, IKZF5, IL17RB, IL17RC, IMMT, IMP4, INO80B, INPP5B, INTS3, INTS6, INTS7, IP6K2, IQCH, IQSEC2, IRAK4, IRF3, IRX2, ITGAV, ITGB3BP, ITIH4, ITPRID2, IVD, JMJD7, JTB, KANSL2, KATNAL2, KBTBD7, KCND3, KCNS3, KCTD1, KDM4A, KDM4C, KDM4E, KEAP1, KHDC4, KIAA0319L, KIAA0586, KIF13B, KIF27, KIN, KLHL27, KRCC1, KRI1, KRIT1, KRT23, KRTCAP3, L3HYPDH, LAMTOR5, LANCL1, LCA5L, LDLRAD1, LDLRAD3, LDLRAP1, LEAP2, LEKR1, LEO1, LIAS, LIMCH1, LIMD1, LIPH, LMAN2, LMAN2L, LMLN, LMNTD2, LMO7, LRGUK, LRIF1, LRIG1, LRIG2, LRRC26, LRRC31, LRRC34, LRRC36, LRRC42, LRRC49, LRRC56, LRRC57, LRRC63, LRRFIP2, LRTOMT, LSM11, LTBP3, LTN1, LURAP1, LYRM7, LZTFL1, M1AP, MACF1, MAN1B1, MAN2A2, MAN2C1, MANEA, MANSC1, MAP1LC3A, MAP2K4, MAP2K5, MAP3K12, MAP7, MAPDA, MAPK9, MAPKAPK3, MARK3, MAST4, MATCAP1, MBD4, MBD6, MBNL2, MCCC1, MCPH1, MDH1, MDH1B, MEAF6, MED11, MED12L, MED31, MED8, MESD, METAP1D, METTL17, METTL25, METTL25B, METTL4, METTL5, MFF, MFN2, MFSD6, MIA3, MICALL2, MIER1, MIPOL1, MITD1, MIX23, MKLN1, MKNK1, MKNK2, MLH1, MLH3, MMACHC, MMADHC, MOGS, MON2, MORN1, MOSMO, MPHOSPH9, MPPE1, MR1, MRI1, MRPL16, MRPL24, MRPL30, MRPL33, MRPL34, MRPL35, MRPL37, MRPL39, MRPL47, MRPL54, MRPS14, MRPS15, MRPS21, MRPS22, MRPS31, MRRF, MSANTD2, MST1, MST1R, MTA3, MTERF4, MTFMT, MTFR1L, MTHFS, MTIF2, MTIF3, MTREX, MTRF1, MTUS1, MTX2, MUC1, MVB12A, MYCBP, MYCBPAP, MYEF2, MYG1, MYNN, MYO15B, MYO1C, MYO3B, MYO5C, MYSM1, MZF1, MZT1, N4BP2L2, NAA35, NAA38, NAPEPLD, NAPG, NAPRT, NAT1, NBPF1, NBPF11, NBPF14, NBPF15, NBPF3, NBPF4, NBPF6, NBPF8, NBPF9, NCEH1, NCKAP5, NCR3LG1, NDUFA2, NDUFA5, NDUFAF1, NDUFAF7, NDUFB1, NDUFB3, NDUFB5, NDUFS3, NDUFS5, NDUFV2, NDUFV3, NEBL, NEDD1, NEIL1, NEK10, NEK4, NEK9, NFIC, NFIX, NFS1, NFU1, NFYC, NGLY1, NICN1, NIM1K, NIPAL3, NISCH, NIT1, NIT2, NKTR, NKX3-1, NME7, NMNAT1, NOL3, NOL8, NOM1, NOSTRIN, NPDC1, NPFFR2, NPHP1, NPHP3, NPRL2, NRDE2, NSA2, NSL1, NSUN3, NSUN4, NSUN6, NT5DC1, NTN4, NTPCR, NUCB2, NUDT12, NUDT2, NUDT22, NUDT5, NUDT7, NUMA1, NUP210, NUP42, NVL, NXF1, OAZ1, OBI1, ODF2L, ODR4, OFD1, OMA1, OR51B6, ORC2, ORC4, ORC5, ORMDL1, OSBP, OSCP1, OSGEP, OTUD7B, OXSM, P4HTM, PACRGL, PAFAH2, PALS1, PAN2, PARK7, PARP6, PAXBP1, PBLD, PCBD2, PCID2, PCLO, PCM1, PCNP, PCNT, PCP2, PCYOX1L, PDAP1, PDCD10, PDCD7, PDCL, PDGFC, PDHB, PDZD11, PDZK1IP1, PEBP1, PEX1, PEX11B, PEX16, PEX19, PEX7, PFDN5, PGBD4, PGM2, PGPEP1, PHF11, PHF7, PHOSPHO2, PHPT1, PHYKPL, PIAS2, PIAS3, PIBF1, PIERCE2, PIGG, PIGH, PIGK, PIGM, PIGT, PIGV, PIGX, PIGZ, PIK3C2A, PILRB, PIP, PITHD1, PITRM1, PKIB, PKN2, PKNOX1, PLA2G6, PLA2R1, PLEK2, PLS1, PLXNA2, PMPCA, PMPCB, PMS1, PNISR, PNPLA4, PNPLA7, PNPLA8, PNRC2, PODXL2, POGLUT1, POLB, POLG2, POLK, POLL, POLM, POLR1D, POLR2E, POLR2H, POLR2J, POLR2J3, POLR2M, POLR3C, POLR3GL, POMGNT1, POMT2, PPCS, PPHLN1, PPIB, PPIG, PPIH, PPIL3, PPP1R36, PPP1R7, PPP1R8, PPP2CB, PPP2R5A, PPP4R4, PPWD1, PRADC1, PREPL, PRKAA2, PRKAB2, PRKAG2, PRKCE, PRMT3, PRPF19, PRPF38B, PRR15L, PSMA4, PSMC2, PSMD2, PSMD5, PSMD6, PTAR1, PTCD3, PTEN, PTGR2, PTGR3, PTK6, PTP4A2, PTPN18, PTPN3, PUS3, PUS7L, PWP2, PXK, PYCR2, QSOX1, RAB13, RAB22A, RAB24, RAB3GAP1, RABEPK, RABGGTA, RABGGTB, RABL2A, RABL2B, RABL3, RAD50, RALGPS1, RALGPS2, RANBP6, RAPGEF4, RARS1, RB1, RBBP8, RBM18, RBM25, RBM26, RBM41, RBM45, RBM4B, RBM5, RBM8A, RCBTB1, RCOR3, REEP6, RETSAT, REV1, RFT1, RFXAP, RGS10, RGS14, RHBDL1, RHOT1, RIC8B, RIMBP3B, RIMBP3C, RIN2, RING1, RINT1, RLIG1, RMI1, RNF10, RNF11, RNF115, RNF133, RNF146, RNF148, RNF170, RNF181, RNF2, RNF220, RNF32, RNF7, RNFT1, ROBO2, RORC, RPAIN, RPAP2, RPF1, RPL10L, RPL11, RPL12, RPL15, RPL18, RPL24, RPL26, RPL31, RPL35, RPL35A, RPL36, RPL5, RPLP1, RPS15, RPS27, RPS6KA1, RPUSD3, RSBN1L, RSL24D1, RSPH1, RSPH3, RSRC1, RSRC2, RSRP1, RTCA, RTN1, RUFY1, RUFY2, RWDD2B, RWDD3, S100A1, S100A13, SAAL1, SACM1L, SAFB, SAMD15, SAR1B, SARAF, SARNP, SAXO6, SBDS, SCAI, SCAPER, SCP2, SCRN3, SCYL3, SDF4, SDHB, SEC11C, SEC22B, SEC62, SENP2, SERF2, SERGEF, SERINC3, SERP1, SERP2, SERPINA1, SERPINA11, SERPINI1, SETBP1, SETD2, SETD3, SETD4, SF3A3, SF3B1, SFMBT1, SFXN3, SGSH, SH3BGRL, SH3GLB1, SH3YL1, SHQ1, SIAE, SIKE1, SIL1, SIMC1, SKIC3, SKIC8, SLC22A15, SLC25A12, SLC25A14, SLC25A29, SLC25A35, SLC25A36, SLC25A40, SLC33A1, SLC35A5, SLC35F5, SLC44A3, SLC44A4, SLC45A1, SLC4A1AP, SLC5A1, SLC66A1, SLC67A1, SLIRP, SLTM, SMARCA2, SMARCC2, SMC4, SMC6, SMURF1, SNAP23, SNAPIN, SNRNP35, SNUPN, SNW1, SON, SPART, SPATA25, SPATA6, SPATA6L, SPATA7, SPEN, SPG11, SPICE1, SPR, SPRYD7, SPTAN1, SRBD1, SREK1, SREK1IP1, SRSF10, SRSF11, SRSF5, SS18, SS18L2, SSR2, ST7, STAM2, STEAP3, STK36, STON2, STPG1, STRIP1, STX12, STX17, STX3, STXBP3, SUCLA2, SUCLG1, SUDS3, SUGP1, SUGT1, SUMF2, SUPT20H, SURF6, SVIP, SWT1, SYF2, SYNE4, SYTL1, SZRD1, SZT2, TAF12, TAF1A, TAF9B, TAPT1, TARS2, TASOR, TBC1D19, TBC1D9B, TBCCD1, TBK1, TCEA2, TCEA3, TCEAL8, TCEANC2, TCTN1, TCTN2, TDRD7, TECPR2, TEKTIP1, TEX264, TEX9, TFB2M, TGDS, TGOLN2, THAP10, THAP2, THAP4, THAP5, THEM4, THG1L, THOC7, TIMCC, TM2D1, TM2D3, TMA7, TMED10, TMED3, TMED8, TMEM144, TMEM161B, TMEM223, TMEM243, TMEM25, TMEM259, TMEM41B, TMEM50B, TMEM59, TMEM63C, TMEM69, TMF1, TMLHE, TNFSF10, TNIK, TNK1, TOR1AIP1, TP53BP1, TPH1, TPRG1, TPRKB, TRA2B, TRAF5, TRAPPC12, TRAPPC13, TRAPPC14, TRAPPC3, TRAPPC8, TRIM13, TRIM23, TRIM4, TRIM52, TRIP11, TRMT10A, TRMT13, TRMT1L, TRMT2B, TRMT44, TRMT61B, TRPM7, TSC1, TSG101, TSLIG1, TSPAN1, TTC12, TTC14, TTC21A, TTC22, TTC3, TTC32, TTC33, TTC4, TTC6, TTC8, TTC9C, TTF1, TTLL5, TUBA4A, TUBD1, TUBGCP3, TUT1, TUT7, TXNDC12, TXNDC15, TYW5, UBA5, UBA7, UBE2E1, UBE2G2, UBE3A, UBE4B, UBR3, UBR4, UBXN1, UBXN10, UBXN11, UBXN6, UBXN8, UCHL3, UCHL5, UCK1, UFC1, UHRF2, ULK3, ULK4, UNC45A, UPF3A, UPF3B, UPK3BL1, UPRT, UQCC2, UQCC5, UQCRC1, UQCRHL, UROS, USF1, USP13, USP16, USP17L4, USP19, USP24, USP33, USP4, USP47, USP48, USP53, USP8, VAMP4, VANGL1, VIPAS39, VPS29, VPS37A, VPS45, VPS8, VTI1B, VWA2, VWA8, WARS2, WBP1, WBP1L, WDR11, WDR19, WDR20, WDR31, WDR55, WDR5B, WDR73, WDR74, WDR83OS, WFDC2, WHAMM, WNK2, XAB2, XPA, XRCC1, YAE1, YBEY, YIPF1, YJU2B, YLPM1, YPEL2, YTHDC2, ZBTB1, ZBTB17, ZBTB25, ZBTB40, ZBTB7B, ZC3H14, ZC3H6, ZCCHC10, ZCCHC4, ZDHHC11, ZDHHC13, ZDHHC23, ZDHHC6, ZFAND2B, ZFAND5, ZFP14, ZFP3, ZFP69, ZFYVE19, ZG16B, ZKSCAN1, ZKSCAN7, ZMPSTE24, ZMYM1, ZMYM4, ZMYND12, ZMYND19, ZNF100, ZNF112, ZNF114, ZNF14, ZNF148, ZNF154, ZNF155, ZNF169, ZNF18, ZNF182, ZNF197, ZNF2, ZNF211, ZNF221, ZNF222, ZNF223, ZNF224, ZNF225, ZNF226, ZNF227, ZNF230, ZNF234, ZNF235, ZNF248, ZNF25, ZNF254, ZNF264, ZNF280D, ZNF283, ZNF284, ZNF285, ZNF287, ZNF30, ZNF326, ZNF334, ZNF33A, ZNF33B, ZNF345, ZNF354B, ZNF37A, ZNF382, ZNF383, ZNF410, ZNF415, ZNF419, ZNF420, ZNF429, ZNF43, ZNF430, ZNF439, ZNF45, ZNF461, ZNF483, ZNF484, ZNF485, ZNF493, ZNF510, ZNF513, ZNF527, ZNF528, ZNF546, ZNF550, ZNF555, ZNF568, ZNF573, ZNF576, ZNF585A, ZNF585B, ZNF586, ZNF594, ZNF596, ZNF605, ZNF610, ZNF619, ZNF621, ZNF638, ZNF655, ZNF658, ZNF675, ZNF684, ZNF708, ZNF721, ZNF737, ZNF770, ZNF773, ZNF780A, ZNF780B, ZNF782, ZNF789, ZNF791, ZNF793, ZNF800, ZNF814, ZNF841, ZNF846, ZNF860, ZNF862, ZNF875, ZNHIT1, ZRANB2, ZSCAN20, ZSCAN29, ZSWIM7, ZSWIM8, ZXDC, ZZZ3

Column: 41598_2020_69905_MOESM5_ESM.xlsx-3_1-Unnamed_16
Caption: MIR205HG and PCAT18 in both cohorts (R > 0.3 p-value < 0.05) (Supplementary data **3.1**)  Supplementary Data 3
Genes (340): AASDH, ABCD3, ABHD18, ABLIM3, AFF3, AFTPH, AHCYL1, AKAP10, AKAP9, ALDH6A1, ALG10B, ANAPC4, ANKRD12, ANKRD17, ANKRD31, ANKS1B, AP1AR, APH1B, ARHGEF12, ARHGEF38, ARPP19, ARSG, ATPAF1, BBS4, BCL2, BICRAL, BLTP1, BOD1L1, BORCS7, BTBD8, BTRC, C12orf76, C1orf210, C2CD5, C2orf15, C4orf36, C5, C9orf152, CABYR, CACNA1D, CARF, CASD1, CASZ1, CBR4, CCDC126, CCDC149, CCDC158, CCDC30, CDK17, CDKN2AIP, CENPC, CEP104, CEP290, CEP44, CFAP70, CFAP97, CGNL1, CIMIP6, CIPC, CLASP2, CLCN3, CLUL1, CPEB2, CPT2, CTR9, CUL3, CYB5D1, CYP4V2, DBT, DCAF16, DCAF17, DCDC1, DDAH1, DENND4C, DHX15, DICER1, DIS3L, DNAH7, DNAJC12, DNAJC16, DNAJC27, DNAJC28, DNAL1, DYNC1I2, DYNC2H1, DYNC2LI1, EFCAB6, EFCAB7, EIF2AK4, ELF2, ELMOD2, ERBB4, ERCC6, ETAA1, ETFBKMT, EXD2, FAM114A1, FAM161B, FAM193A, FAM227B, FAM47E, FAM8A1, FAN1, FBXL5, FOXA1, FPGT, FRY, FSCN2, GALNT7, GATA3, GBA2, GIGYF2, GLIPR1L2, GLRB, GMCL1, GOLGA1, GOLGB1, GSTCD, GTF2IRD2, GTF2IRD2B, GUF1, HAUS3, HDHD2, HEATR5B, HHAT, HOOK1, ICE2, IFT74, IKZF5, IMPACT, INTU, IQCH, KANSL3, KIAA0232, KIAA0319L, KIAA1671, KIF27, KIF5C, KLHDC1, KLHL27, KLHL5, KRABD2, KRIT1, KSR2, LAMTOR3, LANCL1, LARP1B, LARP7, LCORL, LEO1, LIMD1, LONRF2, LRBA, LUC7L2, MAML3, MAP2K4, MAP3K13, MAPDA, MARCHF8, MATCAP2, MBD5, MED13L, METTL14, METTL15, METTL16, MIGA1, MKLN1, MLH3, MMAA, MOAP1, MTCL1, MTERF2, MYO18B, MYO5C, MYO6, NAF1, NAPEPLD, NEBL, NEDD1, NEK1, NEK4, NEK9, NOSTRIN, NSUN4, NUDT12, OCIAD1, OMA1, OSBPL1A, PACRGL, PARP16, PAXIP1, PCLO, PDIK1L, PEX1, PEX12, PGPEP1, PGRMC2, PHACTR4, PHF3, PHOSPHO2, PIGV, PIK3CB, PLA2G12A, POLI, POLN, PPP1R9A, PREPL, PRIMPOL, PRLR, PRMT9, PTGR2, PTGR3, PUM2, PUS10, QNG1, RAB19, RABEP1, RALGAPA1, RAP1GDS1, RASEF, RCHY1, RFC1, RGS22, RNF141, RPAP2, RSBN1L, RTF1, RUFY2, RUFY3, SACM1L, SCAPER, SCRN3, SEC24B, SECISBP2, SEPSECS, SH3RF1, SIN3A, SLC24A1, SLC30A9, SLC39A9, SLC44A3, SLTM, SMARCA2, SMIM14, SOWAHC, SPATA4, SPATA6, SPG11, SPRED2, SRPK2, SRR, SRSF11, ST7L, STRADB, STXBP3, SVIP, TADA2B, TAF1B, TAPT1, TASOR, TBC1D12, TBC1D14, TBC1D19, TBC1D9, TBCK, TCEANC2, THAP6, THAP9, TLE3, TMEM144, TMEM184C, TMEM192, TOM1L1, TOPORS, TP53BP1, TPRG1, TRAM1L1, TRAPPC11, TRIM4, TRMT10A, TRPS1, TSGA10, TSTD2, TTC17, TTC39C, TTC8, TUBGCP4, TYW3, UBE3A, UBR1, UBR3, ULK2, UNC13B, USP33, USP47, USP54, USP8, UVSSA, WDFY3, WDR19, WDR31, WDR35, ZBED11, ZBTB14, ZBTB26, ZBTB4, ZC3H14, ZC3H6, ZCCHC4, ZCWPW2, ZFAND4, ZFP14, ZFP30, ZFX, ZMYM1, ZMYM4, ZMYND11, ZNF182, ZNF197, ZNF214, ZNF236, ZNF24, ZNF280D, ZNF33A, ZNF37A, ZNF396, ZNF397, ZNF429, ZNF445, ZNF510, ZNF546, ZNF594, ZNF619, ZNF621, ZNF638, ZNF721, ZNF770, ZNF844, ZSCAN29, ZSCAN30

Column: 41598_2020_69905_MOESM5_ESM.xlsx-3_1-Unnamed_20
Caption: MIR205HG and PCAT18 in both cohorts (R > 0.3 p-value < 0.05) (Supplementary data **3.1**)  Supplementary Data 3
Genes (277): AASS, ACIN1, ACP6, AGAP4, AGAP5, AGAP6, ALG13, AMY2B, ANKRD10, ANKRD30A, APBB3, APOM, ARB2A, ARGLU1, ARHGEF33, ARHGEF38, ATP1B1, ATXN3, BBOF1, BBS5, BCL9, BDH2, BORCS7, C15orf62, C19orf44, CACNA1D, CALCOCO1, CAPN3, CASD1, CATSPERB, CATSPERE, CCDC125, CCDC14, CCDC146, CCDC160, CCDC191, CCDC30, CCDC39, CCDC66, CCDC7, CCNL2, CELF6, CENATAC, CEP162, CFAP43, CFAP44, CFAP46, CFAP57, CFAP69, CFAP70, CGNL1, CIMIP6, CIRBP, CLHC1, CLK1, CLK4, CLMN, CLUL1, CNTRL, COL28A1, COL4A5, CPT1B, CRYGS, CSAD, CYBRD1, CYP20A1, CYP21A2, CYP4A22, CYP4X1, CYP4Z1, DCST2, DDX17, DGKD, DIRAS3, DMTF1, DNAH14, DNAH5, DNAH6, DNAH7, DNAI7, DRC3, ECHDC2, EFHC1, EFNA4, ELF2, ELMOD3, EPB41L4A, ESRRG, ETAA1, EVL, FAM111A, FAM156A, FAM47E, FANK1, FDXACB1, GABBR1, GARIN1A, GARNL3, GATAD2B, GLB1L, GNRH1, GOLGA8B, GPC4, GTF2IRD2, GTF2IRD2B, HDAC4, HNMT, HSD11B1L, IFT172, IFT74, IFT88, IMPG1, ING5, INTU, IP6K2, IQCK, KBTBD3, KCTD1, KHDC4, KIAA0825, KLHDC1, KLHL31, KLHL41, KRTAP5-9, LEAP2, LIMCH1, LRGUK, MDH1B, MDM4, METTL18, METTL3, MITD1, MRI1, MRNIP, MS4A14, MS4A7, MSANTD2, MTRF1, MTURN, N4BP2L2, NAIP, NAT1, NEK11, NFIA, NHSL3, NKTR, NME5, NME7, NOSTRIN, NOXRED1, NPFF, NPHP1, NPHP3, NTN4, NUMB, ODF2L, OGT, OSBPL1A, PDE11A, PEBP4, PHF2, PHYHD1, PHYKPL, PIH1D2, PILRB, PJVK, PLD2, PLXNB1, PNISR, POGZ, POLN, PON2, PRAG1, PRPF39, PSD3, RAB6C, RABL2A, RAI2, RALGPS1, RBM5, RBM6, RCOR3, REEP1, RNF144B, RNF2, RSRP1, RUFY1, SAMD15, SCMH1, SEC16B, SEC31B, SETMAR, SH3BP4, SH3RF2, SLC25A12, SLC5A9, SPATA24, SPATA4, SPATA6, SPATA6L, SPEF2, SPRED2, SRCIN1, SRSF11, SRSF5, ST8SIA6, STK36, SYNC, TECTA, TEKT3, TFAP2B, TFDP3, THOC1, THYN1, TIA1, TIGD6, TMC5, TP53INP1, TRIM45, TRIM46, TRIM52, TRIM66, TRMT10B, TRPV1, TSPAN9, TSSK1B, TSSK3, TTC14, TTC23L, TTLL3, UBXN11, USP21, VAMP1, VANGL2, WBP1L, WDR27, WDR93, ZBTB18, ZFP2, ZMAT1, ZNF10, ZNF117, ZNF169, ZNF177, ZNF182, ZNF214, ZNF280D, ZNF284, ZNF302, ZNF311, ZNF33A, ZNF385B, ZNF415, ZNF429, ZNF43, ZNF439, ZNF491, ZNF493, ZNF529, ZNF540, ZNF589, ZNF596, ZNF608, ZNF682, ZNF684, ZNF69, ZNF691, ZNF692, ZNF738, ZNF763, ZNF782, ZNF789, ZNF793, ZNF823, ZNF83, ZNF862, ZSCAN30

Column: 41598_2020_69905_MOESM5_ESM.xlsx-3_1-Unnamed_24
Caption: MIR205HG and PCAT18 in both cohorts (R > 0.3 p-value < 0.05) (Supplementary data **3.1**)  Supplementary Data 3
Genes (215): ACSM3, ACTG2, ADGRB1, ADGRD2, AGBL3, ALDH3A1, ALPK1, ANXA13, ANXA3, APOM, AQP4, ARHGAP19, ARMCX2, BBOX1, BDH2, BEND5, BIN3, BKGD, BNIPL, C19orf44, C4orf36, CABCOCO1, CAPZA3, CCNJL, CD164L2, CDH3, CEP164, CFAP69, CHI3L2, CHST4, CHST9, CIMIP6, CITED4, CLCA2, CLCA4, CLCNKB, CLDN19, CLUL1, CLXN, CMTM5, CNGA1, COL17A1, COL27A1, COMMD6, COX6B2, CRB1, CSRP1, CTDSPL, CTF1, DCST2, DIRAS3, DLGAP2, DNAH6, DRC3, DTNB, ECRG4, EDN2, EDN3, EFNA4, ENDOU, ERICH3, FABP7, FAM86B1, FAT2, FDXACB1, FMO5, FOXO4, GGT6, GPRIN2, GRAMD2A, GRIA4, HDHD3, HFE, HSD17B2, ID4, IL17B, IL17RD, IL27RA, IQCK, IRX1, ITGB8, KCNE1, KCNK17, KCNMB1, KCTD14, KLK8, KRT14, KRT15, KRT17, KRT23, KRT5, LAMB3, LGR6, LGTN, LRG1, LRGUK, LRIG1, LTF, MAP3K14, MAP3K6, MEIS1, MGP, MIA, MPZL2, MRGPRX3, MTMR11, MYBPC1, MYH11, N4BP2L1, NCMAP, NDRG2, NEK11, NFIA, NME7, NSG1, NTF4, NTN4, NWD1, NXNL2, OBP2B, ODF2L, OPN3, OR2L13, OR2W3, OSR1, OVCH2, PAK5, PARP3, PDCD4, PDZK1IP1, PELI1, PHYHD1, PIH1D2, PIK3C2G, PJVK, PKHD1, PLCD1, PLD2, PLEKHA4, PLIN5, PPIE, PPL, PPP1R13L, PRAG1, PROM1, PTGER3, PYDC1, RABL2A, RAD51B, RASL11A, RBM20, RNASE7, RNF183, RNF186, ROPN1, RPL34, RPL39L, SAMD5, SCN5A, SCPEP1, SDCCAG8, SEC16B, SERPINB5, SETMAR, SFRP1, SH3RF2, SIGLEC15, SIX5, SLC25A12, SLC25A37, SLC5A1, SLC6A14, SMYD1, SOSTDC1, SOX10, SPATA4, SPEF1, STAC2, STX19, SYT8, TCTN2, TENT5B, THEM4, TLR5, TMCO4, TMEM26, TMEM91, TMPRSS13, TMPRSS3, TNS4, TP53AIP1, TP63, TRIM29, TRIM45, TRIM46, TRIP6, TRMT9B, TRPV6, TSLP, TTC22, USP21, VAMP1, VANGL2, VTCN1, WDR91, WIF1, YAP1, ZBTB18, ZBTB7C, ZC3HC1, ZFP36L1, ZFP36L2, ZMYND12, ZNF608, ZNF648

Column: 41598_2020_69905_MOESM5_ESM.xlsx-3_1-Unnamed_28
Caption: MIR205HG and PCAT18 in both cohorts (R > 0.3 p-value < 0.05) (Supplementary data **3.1**)  Supplementary Data 3
Genes (260): ABHD3, ABITRAM, ACAA1, ACYP2, ADAM15, ANKHD1-EIF4EBP3, APH1B, APOF, AQP3, AQP5, ARHGDIB, ARHGEF38, ARNT2, ARV1, ATOSA, ATP1A1, ATP8B1, ATPAF1, AZGP1, BBOF1, BDH1, BEST3, BPIFB2, BTD, C1orf115, C1orf21, C4A, C9orf152, CADM4, CAPN2, CAPN8, CAPN9, CCDC160, CCDC169, CCDC25, CCNDBP1, CCNG1, CD46, CEACAM1, CEP126, CEPT1, CFAP69, CFB, CGNL1, CHAD, CHI3L2, CIMIP6, CLDN12, CLDN25, COBL, COX20, CRACDL, CREB3L1, CRIM1, CTDSPL, CYBRD1, CYP4A11, CYP4X1, CYP4Z1, DHX32, DNAAF11, DRAM2, DRC3, DUSP4, EDEM3, EFNA1, EHF, EIF2A, EIF4E3, ELAPOR1, ELL2, ELOVL5, ENPP4, ENPP5, ENTPD3, ENTPD4, ENTPD5, EPB41L4A, EPHX2, ESRRG, FAIM2, FAM221A, FAM241A, FANK1, FBXO16, FBXO25, FCN2, FMO5, FNDC3A, FOXA1, FOXA3, FOXI1, FRMD4B, FRY, FUCA1, GAD1, GALNT5, GALNT7, GCM1, GIPR, GJB1, GK, GK3, GKAP1, GLRX, GLUL, GNA14, GNG12, GPC4, GPCPD1, HIGD1A, HMGCS2, HOXB2, HOXB3, HPN, HYI, ICA1, IFNGR2, IGBP1, IGSF22, INPP5B, IQCF1, IQGAP2, IRF6, ITGA6, KCND3, KCNS3, KCTD1, KDM4C, KIF13B, LACRT, LIMCH1, LIMD1, LRIG1, LRRC31, LTF, LZTFL1, MANSC1, MAP7, MFSD6L, MIA3, MKNK2, MLLT3, MOGAT2, MSRA, MST1R, MTARC2, MTUS1, MUC1, MYO5C, NAT1, NCEH1, NCSTN, NEIL1, NEK10, NEK11, NFIX, NFKB1, NIT1, NKX3-1, NOSTRIN, NT5DC1, NTN4, OFD1, PCM1, PDIA5, PDZK1IP1, PHYHD1, PIGB, PIP, PKIB, PLPP6, PMPCB, PON2, PPP1R3B, PPP2R5A, PRKAA2, PROZ, PSD3, PTPN18, RABEP1, RAPGEF4, RAPGEF5, RCOR3, REG4, RGS14, RNF2, RORC, RPS6KA1, RSPH3, SBSPON, SCP2, SERPINA11, SETMAR, SHQ1, SHROOM1, SIAE, SIK3, SIX2, SLC17A5, SLC26A5, SLC44A3, SLC44A4, SLC5A1, SLC5A9, SLPI, SMARCA2, SORBS2, SPART, SPATA6, SPATA6L, TBC1D8, TC2N, TCEA3, TDRD1, TEKT3, THYN1, TMEM107, TMEM125, TMEM243, TMEM25, TMEM268, TMEM59, TMEM63C, TNFSF10, TNFSF13, TPRG1, TRIM38, TTC12, TTC22, UAP1, UBXN10, UGT2B11, UGT2B28, ULK4, USH2A, USP3, USP33, VIPR2, VWA2, WARS2, WNK2, XPA, YPEL2, ZBTB7B, ZG16B, ZNF100, ZNF226, ZNF253, ZNF33A, ZNF395, ZNF429, ZNF43, ZNF493, ZNF540, ZNF596, ZNF608, ZNF610, ZNF648, ZNF860

Column: 41598_2020_69905_MOESM5_ESM.xlsx-3_1-Unnamed_32
Caption: MIR205HG and PCAT18 in both cohorts (R > 0.3 p-value < 0.05) (Supplementary data **3.1**)  Supplementary Data 3
Genes (338): ACAA1, ACP6, ADAM15, AGBL3, AKAP10, AKAP9, ALDH6A1, ALPK1, ANKRD30A, APH1B, AQP3, ARB2A, ARHGEF38, ARMCX2, ARPP19, ARV1, ATP8B1, ATPAF1, ATXN3, AZGP1, BBS4, BDH1, BIN3, BNIPL, BTRC, C19orf44, C1orf115, C1orf21, C4orf36, C5, C9orf152, CABYR, CACNA1D, CAPN2, CAPN3, CAPN8, CAPN9, CATSPERB, CBR4, CCDC126, CCDC14, CCDC160, CCDC25, CCDC30, CCNDBP1, CCNG1, CD46, CDK17, CEP164, CEP290, CEPT1, CHAD, CHI3L2, CITED4, CLASP2, CLDN12, CLK4, CPEB2, CPT2, CRIM1, CTF1, CYB5D1, CYP4A22, CYP4X1, CYP4Z1, DBT, DCAF17, DCDC1, DCST2, DMTF1, DNAAF11, DNAH14, DNAH7, DNAJC12, DNAJC16, DNAJC27, DNAL1, DRAM2, DYNC1I2, DYNC2LI1, EDEM3, EFCAB6, EFCAB7, EFHC1, EFNA4, EHF, EIF2A, ELAPOR1, ENPP4, ENPP5, EPHX2, ERCC6, ESRRG, ETAA1, EXD2, FAM114A1, FAM161B, FANK1, FBXO16, FBXO25, FDXACB1, FMO5, FNDC3A, FOXA1, GALNT5, GALNT7, GATAD2B, GIGYF2, GIPR, GKAP1, GLRX, GNA14, GNG12, GOLGA1, GOLGB1, GPC4, GTF2IRD2, GTF2IRD2B, HDHD2, HFE, HHAT, HIGD1A, HOOK1, HPN, HYI, ICA1, IFNGR2, IFT74, IGBP1, IKZF5, IMPACT, INPP5B, INTU, IQCH, ITGB8, KCND3, KCNS3, KCTD1, KDM4C, KHDC4, KIAA0319L, KIF13B, KIF27, KLHDC1, LAMB3, LARP7, LEO1, LIMCH1, LIMD1, LRGUK, LRIG1, LRRC31, LZTFL1, MANSC1, MAP3K13, MAP3K6, MAP7, MAPDA, MDM4, MED13L, MIA3, MKNK2, MLH3, MRI1, MS4A14, MST1R, MTMR11, MTRF1, MTUS1, MUC1, MYO5C, NAT1, NCEH1, NEBL, NEDD1, NEIL1, NEK10, NEK11, NEK4, NEK9, NFIA, NFIX, NIT1, NKX3-1, NME7, NOSTRIN, NT5DC1, NTN4, NUDT12, OBP2B, ODF2L, OFD1, OMA1, OPN3, OR2W3, OSBPL1A, PCM1, PDZK1IP1, PGPEP1, PHOSPHO2, PHYHD1, PIGV, PIH1D2, PIK3CB, PILRB, PIP, PKIB, PLD2, PMPCB, POGZ, POLI, PPP2R5A, PRKAA2, PTGR2, PTPN18, PUS10, QNG1, RABEP1, RABL2A, RAPGEF4, RCOR3, RFC1, RGS14, RNF2, RORC, RPAP2, RPS6KA1, RSPH3, RTF1, RUFY1, RUFY2, SCMH1, SCP2, SCRN3, SDCCAG8, SEC16B, SEPSECS, SERPINA11, SETMAR, SH3RF1, SH3RF2, SHQ1, SIAE, SIN3A, SLC24A1, SLC25A37, SLC44A3, SLC44A4, SLC5A1, SLTM, SMARCA2, SPART, SPATA4, SPATA6, SPG11, SPRED2, SRCIN1, SRR, STK36, STRADB, STX19, STXBP3, TADA2B, TAPT1, TBC1D12, TCEA3, TCTN2, THEM4, THOC1, TIA1, TIGD6, TMEM144, TMEM25, TMEM59, TMEM63C, TMEM91, TNFSF10, TPRG1, TRAM1L1, TRIM4, TRIM46, TRIP6, TRPV1, TTC12, TTC22, TTC39C, TTC8, TYW3, UBE3A, UBXN10, UBXN11, ULK4, USP21, USP33, USP8, VAMP1, VWA2, WARS2, WDR19, WDR31, WDR91, WDR93, WNK2, XPA, YPEL2, ZBTB26, ZBTB7B, ZC3H14, ZC3HC1, ZCCHC4, ZCWPW2, ZFP14, ZFP36L1, ZFX, ZG16B, ZNF100, ZNF117, ZNF182, ZNF197, ZNF214, ZNF226, ZNF33A, ZNF37A, ZNF429, ZNF43, ZNF493, ZNF510, ZNF546, ZNF596, ZNF608, ZNF610, ZNF619, ZNF621, ZNF638, ZNF648, ZNF684, ZNF789, ZNF860
